Source: Rummagene, which extracts columns of genes from supplementary tables. Genes are given as human symbols even where the study used another organism, and not in the table's order.

Genes (844): AAR2, ABCB6, ABCE1, ABHD18, ABHD5, ABI1, ACTN2, ACVR2B, ADAM12, ADAM19, ADAM22, ADAMTS10, ADAMTS17, ADAMTS18, ADAMTS19, ADAMTS2, ADAMTS6, ADAMTS7, ADAMTS9, AGO1, AICDA, AIMP2, AK1, AK4, AKAIN1, AKAP13, AKAP5, AKT2, AKT3, AMER1, AMMECR1L, AMOT, ANKRD13B, ANKRD13C, ANKRD27, ANKRD52, ANKRD60, ANTXR2, AOPEP, AP1G1, AP4E1, APOOL, AQP4, ARF5, ARFGEF2, ARHGEF10, ARID1B, ARK2C, ARMC8, ARPP19, ARRDC3, ARSF, ARVCF, ASAP2, ASPH, ASXL3, ATAD2B, ATP1B4, ATP2B4, ATP6V1A, ATRN, B3GNT5, BACE1, BACH2, BAK1, BCCIP, BCL11B, BCORL1, BIRC2, BIRC6, BKGD, BLMH, BLTP3A, BMF, BRD4, BRINP1, BRINP2, BRWD1, BRWD3, BTG2, C11orf87, C1QTNF6, C21orf91, C2CD4A, C2orf68, C5orf15, C5orf24, C9orf72, CA3, CACFD1, CACNA1A, CACNA1B, CALCR, CALM3, CALU, CAMK2G, CAMK4, CAMSAP2, CARD18, CASP3, CAV2, CBX1, CBX6, CCDC117, CCDC138, CCDC81, CCNA2, CCND2, CCNI2, CCNJ, CCNL2, CCNT2, CCNYL1, CCSAP, CCSER2, CD276, CDC23, CDC42, CDC42BPA, CDC42SE1, CDCA4, CDK6, CELF2, CEMIP, CENPS-CORT, CEP68, CEP97, CFL2, CHFR, CHRNB2, CHSY1, CILP2, CLCN5, CLDN1, CLEC2D, CLEC2L, CLEC7A, CLHC1, CLK2, CLMN, CLOCK, CMPK1, CNOT8, CNR1, COL11A1, COL15A1, COL19A1, COL1A1, COL1A2, COL21A1, COL22A1, COL25A1, COL27A1, COL2A1, COL3A1, COL4A1, COL4A2, COL4A3, COL4A4, COL4A5, COL4A6, COL5A1, COL5A2, COL5A3, COL6A1, COL6A2, COL6A3, COL6A6, COL7A1, COL9A1, COLGALT2, COMMD2, CORT, CPEB3, CPM, CPS1, CPSF7, CREB5, CREG1, CRISPLD1, CRMP1, CRYBG1, CSGALNACT2, CSRNP2, CSTB, CTCFL, CTDSPL2, CTNNBIP1, CTPS1, CUEDC1, DAAM1, DAAM2, DAG1, DAZL, DBT, DCAF12, DCAF12L1, DCAF7, DCLK1, DCLK3, DCP2, DCUN1D4, DCX, DDX3X, DDX46, DDX6, DENND1B, DENND4A, DENND6A, DGKD, DGKH, DGKK, DICER1, DIO2, DIP2C, DLG2, DNAH14, DNMT3A, DNMT3B, DOLPP1, DOT1L, DPP4, DPYSL2, DPYSL3, DPYSL5, DRD1, DRP2, DSG3, DTWD2, DTX4, DVL3, DYM, DYNLT1, EDC3, EFNA5, EIF3J, EIF4E2, ELF2, ELN, ELOVL4, EML4, EML5, EML6, EMP1, ENHO, ENPP2, ENTPD7, EOMES, EPC1, ERC1, ERCC6, ERLIN2, ERP44, ETV4, ETV6, F11R, FAM13B, FAM167A, FAM168B, FAM193B, FAM241A, FAM3C, FBN1, FBXW7, FBXW9, FEM1B, FER, FERMT2, FGA, FGD4, FKBP4, FKBP5, FNDC5, FOS, FOXJ2, FRAS1, FRAT2, FREM1, FREM2, FRMD4A, FSCN1, FSTL1, FYN, GAB1, GABRP, GALNT2, GARRE1, GAS7, GCSH, GID4, GID8, GIT2, GLIS2, GNB4, GNG12, GOLGA7, GPATCH2, GPATCH2L, GPCPD1, GPR161, GPR37, GPX7, GRAMD1B, GRAP2, GRIA3, GRIP1, GSTA4, GTF3C4, GTPBP2, GXYLT2, HAL, HAPLN3, HAPSTR1, HAS3, HBEGF, HBP1, HDAC4, HECW1, HIF3A, HINT3, HLF, HMCN1, HMGCR, HMGCS1, HMGCS2, HMGN3, HNF4G, HNRNPF, HOOK3, HORMAD1, HPGD, HRK, HS3ST3B1, HSPA14, HSPA4L, HTR6, ICOS, IFFO1, IFFO2, IFI30, IGF1, IL1RAP, IL33R, IL36RN, IMMP2L, IMPDH1, INA, ING2, ING3, INO80D, INSIG1, IQCJ-SCHIP1, IREB2, ISG20L2, ISL1, ISLR2, ITGA11, ITGB1, JARID2, JAZF1, JMY, JOSD1, KBTBD8, KCNA5, KCNC2, KCNIP2, KCNK10, KCTD15, KCTD20, KCTD3, KCTD5, KDM2A, KDM4B, KDM5A, KDM5B, KDM5D, KDM6B, KIAA1549, KIF24, KIF26A, KIF26B, KIF5B, KLF12, KLF4, KLHDC3, KLHL25, KLHL28, KLHL8, KMT5C, KNOP1, KPNB1, KREMEN2, LAMA2, LAMC1, LAMTOR1, LARP4, LARP4B, LASP1, LCORL, LDLRAD3, LDLRAD4, LDLRAP1, LEP, LIF, LILRA4, LIMS1, LIN7A, LOX, LOXL2, LOXL4, LPL, LRATD2, LRCH1, LRP6, LSM11, LYPLA1, LYSMD1, MACROH2A1, MACROH2A2, MAFB, MAFG, MAGOHB, MAP2K6, MAP3K2, MAP4K4, MAP6, MAPK10, MAPKBP1, MAPRE1, MAPRE2, MATCAP1, MATCAP2, MAU2, MBD5, MBTD1, MCL1, MDM2, MED12L, MED26, MED28, MEGF6, MEST, METAP2, MEX3B, MFAP3, MGA, MIDEAS, MINAR1, MLF1, MLXIP, MMP24, MOB1A, MORF4L1, MORF4L2, MPZL3, MSANTD3-TMEFF1, MTMR4, MTX3, MUC22, MXD1, MXI1, MYBL2, MYCN, N4BP2L1, NAA40, NANOS1, NAP1L3, NAPB, NASP, NAT1, NATD1, NAV1, NAV2, NAV3, NCKAP5, NCOA3, NDRG4, NDST1, NEXMIF, NFAT5, NFATC3, NFIA, NID1, NID2, NKAPD1, NKIRAS2, NKRF, NKTR, NLGN3, NLRX1, NOTCH2, NPAS3, NRAS, NREP, NSD1, NUDT11, NUFIP2, NUP160, OSBP, OSBPL11, OSBPL3, OSTC, OTUB2, OTUD4, OTULIN, OXR1, P2RX5, PAG1, PAIP2, PALM, PALM2AKAP2, PAN2, PAPOLG, PARG, PCDH17, PCDHA1, PCDHA10, PCDHA11, PCDHA12, PCDHA13, PCDHA2, PCDHA3, PCDHA4, PCDHA5, PCDHA6, PCDHA7, PCDHA8, PCDHA9, PCDHAC1, PCDHAC2, PCGF3, PCSK5, PCYT1B, PDGFB, PDGFRA, PDHX, PDIK1L, PER3, PEX5, PGAP1, PGAP2, PHACTR2, PHC1, PHF14, PHF21A, PHLDB3, PI15, PIAS2, PIK3CB, PIK3CG, PIK3R1, PIK3R3, PINX1, PITPNM2, PLAG1, PLEKHA8, PLEKHF2, PLP1, PLPPR4, PLXNA1, PMP22, POGLUT2, POLR3E, POLR3H, PPIC, PPIP5K2, PPM1D, PPM1E, PPP1R13B, PPP1R15B, PPP1R3D, PPP4R3B, PPP6C, PRDM11, PRKAB2, PRKG1, PRKRA, PROM1, PROSER1, PRPF40A, PRR14L, PRR3, PRRC2C, PSMD7, PSME4, PTBP3, PTEN, PTP4A1, PTPRJ, PTPRK, PTX3, PURG, PXDN, PXYLP1, RAB12, RAB30, RAB40C, RAB6B, RALA, RALGPS1, RAP1A, RAP1GDS1, RAPGEFL1, RARB, RBAK, RCC2, RCOR1, REDIC1, REL, REPS2, RERE, REST, REV3L, RFLNB, RFX7, RGS1, RHOBTB1, RIC1, RLF, RMND5A, RNASEL, RND3, RNF138, RNF19A, RNF39, ROBO1, RORA, RPA1, RTL10, RTL6, RUNX1T1, SAMD13, SAMD4A, SAMTOR, SCAMP5, SCHIP1, SCLT1, SCML1, SCML2, SCN3B, SCYL2, SEC11A, SEC23A, SEC24D, SEC31A, SENP1, SERF1B, SERINC5, SERPINB9, SERPINH1, SESTD1, SETDB1, SETDB2, SFXN3, SGCB, SGCZ, SGK1, SGMS2, SH3BP5L, SH3GLB1, SH3PXD2A, SH3PXD2B, SH3RF3, SHISAL1, SHPRH, SHROOM2, SIAH3, SIDT1, SIDT2, SIKE1, SIRT1, SIX5, SKI, SLC16A1, SLC16A14, SLC16A7, SLC25A13, SLC26A11, SLC29A2, SLC2A14, SLC2A3, SLC30A3, SLC31A1, SLC35B2, SLC43A2, SLC44A5, SLC5A8, SLC6A14, SLC7A6, SLC9C1, SLK, SMIM17, SMPD3, SMS, SMTNL2, SNIP1, SNRK, SNX24, SNX8, SOCS7, SOWAHC, SOX12, SP1, SPARC, SPAST, SPIN4, SPNS1, SPPL2B, SPRY4, SPSB4, SPTAN1, SPTY2D1, SRSF11, SS18L1, SSC4D, STAT3, STC1, STK35, STMN2, STMP1, STRN, STRN3, STRN4, STX16, STX17, STX1A, SVIL, SWAP70, SYPL2, SYT14, TAF11, TAF5, TCF4, TDG, TENM3, TESPA1, TET1, TET2, TET3, TFAP2C, TFEB, TFEC, THAP2, THBS2, TIGAR, TIGD5, TIMM8B, TLCD3B, TLL1, TMEFF1, TMEM132A, TMEM151B, TMEM169, TMEM178B, TMEM183A, TMEM236, TMEM33, TMEM59, TMEM65, TMOD3, TMTC3, TNFAIP1, TNFAIP3, TNFRSF1A, TNFRSF9, TNRC18, TP53INP1, TPK1, TRAF3, TRAF4, TRAF5, TRAFD1, TRAK2, TRIB2, TRIM37, TRIM63, TRIM9, TSPAN14, TTC9, TUBB2A, TUBB2B, UBE2H, UBFD1, UBN1, UBTD2, UBTF, ULBP2, ULK2, USP34, USP37, USP42, USP6NL, VANGL1, VASH1, VASH2, VEGFA, VHL, VPS36, VPS37C, VTA1, WASF1, WBP1L, WDFY1, WDR26, WDR33, WDR41, WWTR1, XKR4, XKR6, XKR7, XPO4, YBX3, YPEL2, YTHDF3, ZBTB10, ZBTB20, ZBTB34, ZBTB41, ZBTB5, ZC4H2, ZDHHC21, ZDHHC5, ZFP36L1, ZFP91, ZFX, ZHX3, ZKSCAN4, ZKSCAN7, ZMIZ1, ZMYM2, ZMYM3, ZNF230, ZNF28, ZNF282, ZNF346, ZNF366, ZNF385C, ZNF438, ZNF469, ZNF512B, ZNF518B, ZNF639, ZNF704, ZSCAN25
Column: 41467_2023_43387_MOESM6_ESM.xlsx-Supplementary_Data_3-Unnamed_3
Caption: As **3**  Supplementary Dataset 3

Genes (10): ACTB, C3, CD74, CFL1, EEF1A1, EEF2, FTH1, IGF2, RPL4, TESPA1
Column: 41467_2023_43387_MOESM8_ESM.xlsx-Supplementary_Data_5-Unnamed_2
Caption: fusion transcripts with counts across all cells of more than 10 UMIs (Supplementary Data **5**)  Supplementary Dataset 5

Paper: PMC10682465
